Paper: PMC4470940
Source: Rummagene, which extracts columns of genes from supplementary tables. Genes are given as human symbols even where the study used another organism, and not in the table's order.

Column: pone.0129033.pdf-0-Abbreviation
Genes (16): AKR1B1, B2M, C3, CDH2, COL5A1, CST3, CTSD, CTSL, GRIN3A, LMAN2, PCSK9, RAN, RANBP1, TIMP1, TIMP2, TINAGL1

Column: pone.0129033.s001.docx-0-Gene_Name
Caption: **S1 Table**  Protein names and gene symbols used in the secretome network.(DOCX)  Click here for additional data file
Genes (39): AKR1B1, ATP6AP2, AXIN1, B2M, BTRC, C3, CD8A, CDH1, CDH2, CFH, COL5A1, CST3, CTNNA1, CTNNB1, CTSD, CTSL, GRIN3A, GSK3B, HLA-A, KPNB1, LEF1, LMAN2, MMP2, MSN, PCMT1, PCSK9, PSEN1, RAN, RANBP1, RANBP2, RANGAP1, RCC1, SERPINE1, TCF7L2, TIMP1, TIMP2, TINAGL1, UBE2I, XPO1
